Paper: PMC10310876
Gene lists read by software from the paper's tables and supplementary files (Rummagene). Names were converted to human gene symbols, whatever the organism studied; row order is not kept.

Column: main.nxml--Gene
Caption: fold change of each gene. The primers used in this study were shown in **Table 1**  Primer sequences for qRT-PCRRN18sADIPOQPPARGIGF1PPARAMTHFRSERPINE1NR1H4APOA1APOA2
Genes (9): ADIPOQ APOA1 APOA2 IGF1 MTHFR NR1H4 PPARA PPARG SERPINE1
